Gene lists read by software from the paper's tables and supplementary files (Rummagene). Names were converted to human gene symbols, whatever the organism studied; row order is not kept.

Genes (1558): SERBP1, NDUFA9, ACADSB, SNRNP25, PSMA7, RPL27A, CD99, LIMA1, SCAMP3, PSME1, ADH5, MRPL9, STOML2, SLC25A39, ALPL, RAB5B, HNRNPU, EIF3L, PPA1, PSMA6, EML4, SRP68, PFN1, SF3A3, ASB2, EIF3M, SLC16A1, CNN2, CAPN1, AQP3, POLR2F, COPE, G3BP1, RPS28, CHP2, PSMD13, ARPC5L, RPL12, GPSM2, DAZAP2, CD81, TPT1, NOP53, APEH, B4GALT2, PMPCA, CHMP2A, MYL12B, SNRPB, CREG1, ARPC1B, SULT2B1, HIGD2A, SDHA, SAT1, ELOVL1, DDR1, MPRIP, TMEM208, SNRPD2, PSMB4, SEPTIN7, SLURP1, NOP16, EEF2, TUBA1C, MAF1, NPM1, COX7C, UBE2B, JUP, SPINT2, ST6GALNAC2, RNPS1, MICOS13, PPP4C, SDCBP2, SLC29A1, RPS13, RPLP2, RPN1, VPS29, MRPS10, PTBP1, EBNA1BP2, GSTM4, SEC61B, APLP2, ATP6V1B1, TCF25, HNRNPL, UGDH, ATP6V0C, TMEM79, TIMM13, WSB1, PROM2, HNRNPA2B1, CRYAB, GMDS, ALDOA, GIGYF2, PLCD1, RPS15A, SET, HSPE1, PLXNB2, CD82, SRPRA, LTBP4, NDUFB8, COA3, AHSA1, CTDSP2, VPS25, GDI1, CMTM6, SUMO3, SNRPG, ACAA2, UBAP2L, PDIA6, PLEK2, ATOX1, GATD3, KDELR2, EPHA1, C1QBP, LAMTOR1, DYNLL2, SUCLG1, EHF, CGN, CCT8, U2AF2, NELFCD, DBNL, SINHCAF, PDIA3, PSMB5, CYP26A1, RPL13A, FKBP2, MGST3, UCHL3, RNPEPL1, THAP4, NDUFB11, S100A9, EML2, PRRC2A, FTH1, EIF2S3, ERP44, ME2, PPP2CA, PSMA1, GNG12, PPP1R7, PSMB7, CFB, POLR3GL, KCTD1, UBXN1, ENDOU, PCCB, PCCA, HSP90B1, NET1, USP7, SLC26A3, RPL26, MANF, GSTM3, GPI, GSTM1, CIAO2A, RPL28, ACSF2, OSTF1, AQP5, NDFIP1, IVL, PDLIM2, PIGL, LYPD3, KLF5, TPI1, PHLDB3, ATP5MJ, PPIF, PEBP1, CNOT12, HMOX2, GNB2, HS3ST6, ALG14, AK1, AKR7A2, PAPSS2, DSTN, RPS16, MRPL33, SCO1, RPL7L1, LY6G6C, TRIM25, SLC35B1, NDUFS3, TMEM259, CAT, CYP51A1, ANP32B, BTF3, PSAP, YWHAE, RBM39, GPC1, BDH1, NDUFA7, MDH1, UBE2I, NFE2L2, LDHB, SQOR, FBL, F11R, ISCA1, PGM2, SLC44A2, BRD2, HNRNPA3, UBAC1, AK2, NAXE, SLC1A5, SERINC2, HNRNPD, ZRANB2, GLRX, NDUFB5, GSTP1, RPL34, ATPAF1, EWSR1, ATP5F1B, PDHB, HNRNPDL, NIBAN2, SMAGP, MT-ND4L, FABP5, MRPS18B, NDUFB6, CCT2, PYGL, PCYOX1, RPL37A, ARCN1, DSC2, ATP5MC2, DHRS1, NDUFB3, TMSB10, PA2G4, CNP, H2AJ, CAST, UQCRFS1, TXNL1, PCBP1, HMSD, FPGS, TXNIP, GGA1, GSTA2, TUBB6, ATP1B3, ATP5MG, NQO1, TMBIM1, RPL6, LMNA, PRDX5, TAX1BP3, TPD52L2, CDC37, ZMAT2, MMP2, RTN4, MAGOH, LGALS4, CYC1, PFDN2, NDUFA12, SLC25A3, MSMO1, ATP6V1A, PSMD8, TSFM, STK25, HADHB, IFNGR2, KRT75, GNAS, YBX1, RAB18, OVOL1, SRSF2, MKRN1, TGM1, COX5B, SAFB, DAD1, HINT2, GNG5, GNB1, PTGES2, COPS9, KRT78, ANXA4, S100A14, MRPL11, RHOC, OXA1L, EEF1G, LIMK2, COL17A1, SKP1, ANXA8, TGM3, SRRM2, RETREG3, PKP3, TTLL12, GRB2, PGM1, ATP5F1C, ADSL, SDF4, SLC61A1, CDC42SE1, FADS6, SARNP, FBLIM1, PTGES3, ACP3, CHCHD7, NUCB1, TRIM28, RPL27, MAFB, PAPOLA, ORMDL2, SNN, EIF4A2, MYLIP, SLIRP, HMGCL, CHTOP, ESRRA, NT5C, RABAC1, GRHL3, SACK1C, POLDIP2, CD151, ANAPC11, SRSF3, FIS1, IVD, ECM1, FKBP8, UBL5, DECR1, EIF6, CYB5A, RBP4, ATL3, FKBP1A, MRPS26, RGS5, POLR2I, WAC, VMP1, DDB1, TALDO1, UBE2E3, PABPC1, SNRNP200, NDUFS7, AP2S1, TRA2B, UGT1A1, MT-ND6, UBE2N, HNRNPF, CMPK1, SF3B1, RNF11, PARK7, SYNCRIP, TMT1A, YWHAB, ALAD, PRKCSH, CHCHD3, MMP14, IDH3B, DHRS7, SNRPE, ATP6V0E1, ARLN, CNFN, CYP2B6, WBP2, BTF3L4, SORT1, RAB14, LENG8, RPS20, RPL9, CLCA2, EPCAM, PRDX2, LBH, CSDE1, MPZL2, MPST, GSN, TECR, SPCS1, NDUFA3, FOS, B2M, RPS17, CC2D1B, MRPS33, ARF1, MRPS34, PRDX1, NAP1L1, ARL4A, PTDSS1, DBI, ME1, LDHA, ARL6IP1, HCFC1R1, RPL7A, ROMO1, PFDN6, PSMG4, SULT1A1, HMGA1, SSR4, HECTD3, KRT23, GHITM, NEDD8, POLR2L, HNRNPH1, PPP3R1, SHC1, SPTSSB, RSL1D1, CLDN4, UBE2D3, DEDD, MAP2K1, SSRP1, BSG, EMP2, ABCD3, LYPD5, PNP, ESRP1, SUMO1, NDUFV1, NIPAL2, ADH6, C6orf132, GSR, EFHD2, RHOA, TOMM40, SERPINB4, RAC1, ENDOD1, RPS29, TXNDC5, HMGN1, PDK3, CLIC1, COX7B, MTCH2, POLD4, LIX1, SCAMP2, NDUFS8, B4GALNT3, RALY, ILF2, EGLN3, DYNLRB1, PDHA1, RPS6, MDH2, NDUFB1, VCP, PRKAR1A, CHMP1A, MLF2, RPL11, CISD3, CSNK2B, MAOA, H2AZ2, DPM1, NAPA, KREMEN1, SULT1B1, TUBB4B, DYNLT3, ECHDC2, CD74, CLTB, POLDIP3, PI3, ARL1, PAWR, DHRS11, PSMC4, COX14, OAZ1, CDK9, CPT2, MYL9, TUBB2B, CAP1, HADHA, PAX9, ACAT1, PPL, MRPL17, COX8A, SCPEP1, CTNNB1, MRPL38, TLE5, TOM1L2, HMG20B, TPMT, GRPEL1, MDFI, RAB1A, CD63, RPS25, KRT5, TXNDC17, SLC31A1, DNAJA2, PALMD, ECHDC1, CFL1, RBM8A, SLC25A11, HNRNPAB, HAX1, RPS9, COPS4, DAP3, PLIN3, SURF1, ABCC3, UBE2Q1, IL36G, IL13RA1, RPL39, SHKBP1, CST3, DSC3, MRPL21, FDPS, PSENEN, STAT6, ABHD12, MAPK6, SERINC3, CLTA, ARPC1A, LAMP1, FUOM, GNS, SEMA4A, PSMD4, PAIP2, NAA20, RAB8A, UPP1, MT-CO3, IGBP1, TXN, TUBB3, MCRIP2, CUEDC1, SLC39A1, SCP2, TSKU, OLA1, OGDH, FUCA1, PRMT1, MALL, RALA, RPS26, BCKDHA, ZNF385A, MACF1, RPS23, IER3, RAP1A, ACOT11, ATP5MC3, TRIM29, SPARC, PECR, ARPC2, TMBIM6, AUP1, HSPA8, PPP2R1A, ABHD11, FKBP4, CTTN, AMZ2, UBXN6, BRD7, COX7A2, TPM3, PSMC1, RPS3A, PRDX6, SREBF2, TOMM22, MED29, EIF1, MRPL45, RPSA, RBX1, WLS, RAB1B, SDR16C5, CAPZA1, ATP5F1E, H3-3A, MT-ND5, MRPL37, ACADS, RNASEK, TCP1, ETHE1, SHMT1, FAM32A, COQ2, RPS4X, HSD17B4, JMJD8, CHMP4B, USF2, EIF1AX, CDA, ATP5MK, COPA, UTP14A, G6PD, NDUFA2, SYNGR1, PKP1, MIF, TMEM14C, HADH, MRPS35, HSD17B2, MRPL3, LGALS1, KRT16, BNIPL, UGP2, SYNGR2, MT-CO1, YWHAZ, SRRM1, ATP5PO, ACTG1, HDLBP, PDCD6IP, JAK1, ST13, RBBP7, SMIM20, JUN, CTSA, GALE, RAB11A, THRAP3, TBCB, RPN2, BHLHE40, ARHGDIA, HSPD1, LGALS3, RNF126, RPL30, LGMN, RPL22L1, EMC10, VPS28, PUF60, SFRP1, TMEM256, VDAC2, NECTIN4, RPL18, FAU, EPAS1, PTPRF, KRT8, KARS1, UBC, CSAD, NUTF2, PSMD3, HDAC1, EIF2A, TMEM40, NDUFS1, PPCS, CCDC47, PBXIP1, AP1M2, PRR13, EIF2S2, POLR1D, PIN1, ELMO3, DDX39B, SLC35D2, MTCH1, MFGE8, TMA7, PDLIM1, TUBA4A, NECTIN1, PSMB3, FTL, IL36RN, CHCHD10, HNRNPA1, PPIB, PMVK, CACHD1, SEC61G, GABARAP, ATP1A1, PTMA, PFDN5, RPL23A, IDH3G, ATP6V1E1, DNAJB1, LAMTOR4, RAB13, H1-0, OCIAD1, CYB5B, ACADM, TPM4, SFN, COX6A1, RBP2, HNRNPUL2, NUDT4, PNRC2, TST, EMP1, ARF4, DNAJC8, NRAS, EIF3E, RPS8, MT-ND3, AP3D1, SLC50A1, MINK1, CYB5R3, QSOX1, AIFM1, SOD1, TUBA1B, ATP6V1F, LDB1, YWHAQ, NDUFA11, ELOB, CYCS, GIPC1, SUCLG2, TRAPPC1, UFC1, OARD1, HERPUD1, EPN1, RAB24, PPIH, SEC61A1, GPX3, RPF1, UQCR11, PGK1, SPCS2, OS9, COX4I1, SEC62, PRELID3B, IMMT, CAPZB, MTHFD1, CTSL, NSMCE1, MRPL12, AP2M1, CDKN1A, DNAJB6, NOP58, KRT15, CYP2C18, RARG, TUBG1, RPS27A, RPLP1, POMP, MBD2, FGFBP1, SPINK5, PPDPF, ECHS1, TXN2, AKAP1, ENPP3, HSPA9, RCAN1, SLC9A3, IRF6, TUBB, CLK2, SOX2, RAD21, ACTR3, CIAO2B, DSP, TOB1, EIF3D, RPL4, KRT14, COX5A, POLR2E, PLA2G4F, COL1A2, CCT7, TAGLN2, RPL10, GDI2, MATK, P4HB, RPL36A, GUK1, A2M, TMEM59, TSPAN31, ARNT, YPEL3, TOM1, RACK1, PRSS53, TPRG1L, ANXA1, NDUFAB1, PTPA, VKORC1, ACLY, EIF4B, PPP1R14B, HOXC4, COX6C, SELENOW, PAQR6, SUOX, RPL36A-HNRNPH2, BUD23, HOXC6, PFDN1, NPTN, PSMD2, CUTA, CST6, EEF1A1, SQSTM1, RPLP0, MYO1C, NDUFV2, ATP5IF1, ACADVL, TMEM147, CTNNA1, PSMB1, RAB7A, CD320, CSTB, BCL2L13, KIF1C, NHERF1, RWDD1, MEA1, ARPC3, CCT6A, PIM3, NDUFA6, IL36A, SF3B4, MORF4L2, HGS, MAP2K3, EMC4, NDUFA1, RAD23B, GJA1, SDHB, COX20, SIRT6, GOT2, DNM2, TMPRSS11D, REXO2, NDUFB10, SIRT2, STMP1, GSTA1, PRELID1, KPNB1, CA1, FUS, ERH, RPL36, TATDN1, FOSL2, HDGF, ABHD14B, MKNK2, MPC2, NDUFB7, CTSB, NDUFC1, DAZAP1, NDUFV3, AHNAK, EIF3C, PSMB2, PDAP1, PDIA4, PPT1, HSD17B13, RPS19, EIF4A1, IMPA2, SDC1, TMED10, MAL2, PKP4, OCIAD2, GET3, GAPDH, UQCRC2, PRDX3, MT-CYB, SGK1, NMRAL1, NECTIN2, S100A2, LONP1, BCAP31, PSMA5, CAPRIN1, GPT, FXYD3, FAABTP, CLDN1, PPP1R13L, TAGLN, WIPI2, NDUFB4, ZNF750, CDKN2B, DLST, WDR55, COPZ1, SF3B6, CRYZ, TMED2, HOMER2, RPL10A, MRPL24, RPL35, ZNF185, ALDH1A1, PTGR2, RHBDL2, CARHSP1, APH1A, SRSF5, ZDHHC4, DUSP14, MRPL27, ZYX, HSD17B12, AHCY, EVPL, RPL38, GLMP, HSP90AA1, RPL24, MTX1, VAMP8, TUBA1A, SLC25A1, VDAC1, CMBL, ANKRD13A, PTGR1, TRAF4, HNRNPK, SUMO2, DDX31, TKT, S100A12, AKR1C4, RPS10, NDUFS2, STUB1, ATP6V0A1, H2AZ1, FAM162A, DUOXA2, HSPA1A, SAR1B, PSMC2, ACTR2, DNTTIP2, LRP10, UBE2V1, ITGB1, S100A8, CD47, PTMS, EIF5A, LAMP2, SPRR3, BLVRB, UBE2D2, NDUFC2, EIF4G1, SRSF7, COQ9, RPS27, GPS2, SNRNP70, ATP5F1A, ECH1, MNMIP1, ADAM15, DUOX2, MMUT, RPS15, SNRPD3, MPC1, CS, EEF1B2, GLO1, POLR2A, KLF3, HNRNPUL1, HMGB1, RPS18, ATP6V0B, SERPINB10, PSME3, SPAG7, SDHD, NDE1, DCN, RUBCNL, ACO1, SMG5, PLPP3, CDC42, SARAF, LAPTM4A, S100A10, BANF1, YBX3, ERBB3, CLUH, PKIA, EFCAB14, PERP, NDRG1, SAMM50, RPS24, DAPL1, RPS2, SERPINB1, CCDC80, CKB, MAT2A, NSDHL, LMAN2, COL1A1, KHDRBS1, THRA, BZW1, ACTB, ARGLU1, AIMP1, GLRX5, LGALS9, MT-ND2, RNF220, ITM2B, HSBP1, TWF1, MCL1, SRSF9, VPS35, ABHD17C, ALAS1, ATF4, EIF4A3, RPS14, ZFP36L1, EMC6, ATP5PF, CLINT1, SERPINB5, COX17, EIF3I, ZNF266, CD44, DNAJC7, TOMM20, ARRDC4, GJB2, EPS8L2, BZW2, ARPC4, RARS1, ZFP36, RPS12, MYCBP, MT-ATP8, TMCO1, CD164, BUD31, ACTN4, POLR2J, GSTM2, SRP14, CHMP5, UQCRC1, PSMG1, CCT5, BTG1, RPS11, MRPL28, TAF15, NDUFS5, MGAT4B, TAX1BP1, RPL5, SMDT1, MLEC, BNIP3L, VIM, TSTD1, RPL7, RAB10, CYTH2, DHRS4, NDUFA8, S100A16, RRAGA, PRPF38B, COPB2, LGALSL, EFNA3, SQLE, EIF5, MYADM, DCTN2, ENSA, CUL4A, MRPL52, SUPT5H, CERS2, RNF181, NACA, SNX3, TP63, PCBP2, CHMP2B, UQCRB, EIF3G, RPL15, VASP, HINT1, KRT80, PHB2, STAT3, TJP3, ANXA2, ETFDH, NDUFA10, DNAJA1, PLPP2, CTNND1, SRSF6, SH3BGRL3, TUFM, FLII, CYFIP1, CNIH4, RPL23, SSR1, DNASE1L3, STIP1, KDELR1, COL3A1, NAA50, ATP5MC1, HEBP2, SNX5, METRNL, SH3BP1, CMC2, TOMM6, HSPA4, PEX19, ERCC1, RPL14, FBLN1, FBP1, DDX5, CALR, TACSTD2, TMEM50A, SSU72, CYSTM1, PDZD11, LSM6, ZNF326, MT-ND4, RPS4Y1, UQCRQ, PTP4A2, ETFA, YWHAH, ATP6V0D1, PAFAH1B1, KRT17, IK, SERTAD3, UBA1, S100A11, MYH9, RAN, RPS7, SSR3, GSPT1, RPL17, MAN2B1, CCT4, CLSTN1, MAPK13, PAM16, PHB1, MRPS22, NOP56, CXCL14, EDF1, RPL18A, IGFBP5, MRPL55, GAL3ST2, CLTC, ANXA5, HMGCS2, PLVAP, HSPB1, KRT19, ESD, M6PR, PPID, SSR2, COX7A2L, CNBP, MGP, VTI1B, NPEPPS, SBDS, EMC2, SNU13, SLC25A5, TRAM1, MT-CO2, CAPNS1, LAMTOR2, IL1RN, WDR83OS, PIP, DDX17, ARSB, MACROH2A1, NADK, IDH1, TMED7, BLOC1S1, DYNLL1, HIBCH, CANX, CCT3, SLC14A1, GRHL1, COX6B1, KHSRP, TMED5, CLPTM1, CHP1, YWHAG, SRSF1, IDI1, LPAR6, UBTF, EIF4G2, KRT6B, MT-ATP6, ATP5PB, PABPC4, PNKD, HNRNPC, SH3GL1, HSF1, A2ML1, CCNI, PPARD, FABP4, NME2, KRTCAP2, ATP6AP2, RPL8, ANKRD39, KLF4, CNN3, EIF3K, TMEM45B, TM9SF2, RPL37, MRPL13, SLC6A8, RPL21, ELF5, RNF10, LRP1, RPL13, RPL29, NIPSNAP1, CDC34, PPP1CB, TMED9, RAPGEFL1, ATP5F1D, TSPO, LAMTOR5, SLC9A2, CALML5, EAF1, TUFT1, ITGB4, SPTAN1, PSMD7, HSP90AB1, APRT, DDOST, PITX1, GTF2B, RPL31, CTSC, RPL19, MMADHC, ARF6, ATP5MF, VPS4A, RER1, SLC38A2, DSG3, PSMC5, ERMP1, S100A4, MT-ND1, PLD3, EZR, D2HGDH, RPS5, RPL32, RNASE4, ZNF207, ENTPD5, SND1, YIPF3, TMPRSS11A, SH3D19, WDR1, EIF3B, LUC7L3, PLIN2, BPNT1, AHCYL1, PSMA3, KTN1, MRPL42, PAF1, SHMT2, CWC25, GSTK1, EEF1D, UBALD2, NDUFB9, PSEN1, PPIA, SRSF11, UBA52, BNIP3, RPS27L, EIF3H, ACOT2, CISD1, SERPINB13, XBP1, CD9, JUNB, PGAM1, MGST1, UQCRH, NGEF, PICALM, PRPF8, RPL3, MINDY1, AGPAT2, DNAJA3, COPS6, ESRP2, ETFB, ACP6, ATG4D, ATP5ME, SUPT6H, NUCLEOLIN, MCEE, AHCYL2, NME4, SOD2, MAPK1, LUM, LMO4, AKR1A1, BAG1, RNF167, CRYL1, TOMM7, CALCOCO2, STAP2, CFDP1, FH, FAM234A, AMFR, UBB, PKM, IL1R2, GRN, EIF4H, TAF10, COPS5, NIPSNAP2, TXNRD1, SDHC, GABARAPL2, ACO2, GADD45A, PIGC, TARS2, TMEM248, RPL35A, IL20RB, IFITM3, TMEM125, CRISP3, NONO, SFPQ, HSPA5, DDX3X, NBR1, PLP2, MRFAP1, GNAI3, GSK3A, DDX23, NDUFA13, FMO5, NTAN1, CSNK1G2, ATP6V1G1, RPS3, ATP5PD, IST1, CA12, LYPD2, MRPS23, RPS21, TNFRSF1A, ERGIC3, CINP, SELENBP1, NSFL1C, UBQLN1, CSNK1A1, LAD1, TMSB4X, KRT12, FUNDC2, SFT2D2, RAB25, NT5E, RAB5C, PSMB6, SYPL1, UQCR10, IARS2, LONP2, MYL6
Column: 41598_2018_37397_MOESM9_ESM.xlsx-AUTOREGRESSIVE_D0_VS_D14-Gene_Name
Caption: Dataset S4-(2)

Genes (1604): EIF4H, ENPP3, TMX2, MOCS3, MRPL9, MEA1, PAQR6, TMEM59, ETFB, ATP5MJ, OSER1, ATP5IF1, RPS25, NADK, AKR1A1, FKBP4, MRPL2, LUM, EPCAM, WWP2, NDUFS1, ATOX1, C6orf132, COL17A1, PSMC4, TRAPPC1, RPS2, TXN2, BNIP3L, HADH, CHTOP, IQGAP1, UTP6, ACTN4, ERBB2, SUMO1, POLR2E, DNAJA3, LGMN, SEMA4A, BLVRB, NGEF, PSMC1, BCAP31, SND1, MYO18A, HDAC5, ANKRD13A, PTGR2, RAPGEFL1, CST6, CNOT12, ACADS, VPS28, MACF1, PGLS, NME2, HSPD1, YIF1A, UBE2V1, ELOB, TACSTD2, BTF3L4, WDR1, ASCC2, HEBP2, CD82, FBL, BAG1, COPS9, NAXE, PSMD8, PDIA3, GLRX, SELENOW, CFL1, NDUFA11, PACSIN2, SPINT2, RNF126, CHCHD10, FAM32A, RAB5B, SSRP1, SF3B1, TMEM259, PROM2, YBX3, PDZD11, RPL6, GDI2, ZCRB1, RAB2A, TPT1, PPP2CA, PITPNA, RNASEK, HERPUD1, BDH1, PLPP2, LMNA, EMC2, AP2M1, MAPK6, NSDHL, JUP, OLA1, YWHAZ, NDUFS5, PSMC5, PPIF, KCTD1, RCAN1, TSTD1, FTL, FBP1, ZNF266, KRT16, AK1, LARP1, LAMTOR4, AKR7A2, ARPC4, CDC123, MAPK1, SNRNP25, UBA1, CHCHD3, SAE1, VIM, THAP4, GHITM, CSAD, TPM4, STK25, NIPSNAP2, LONP2, BANF1, UGP2, ANXA8, HNRNPK, PRDX1, RAB11A, SLC31A1, GNG5, SMIM20, CD63, BRD7, PPM1A, EPS8L2, RNF181, COL1A1, DAD1, PLEC, APEH, RPL28, PRDX3, PHLDB3, PIGK, DUSP14, DNTTIP2, BSG, RPL34, RPL38, D2HGDH, PLD3, CISD3, TECR, ECHDC2, PGAM1, HSD17B2, TOMM22, PRDX5, CTNND1, FIS1, DDX3X, WLS, PDLIM1, MNMIP1, ME2, F11R, ATP6V1C2, IDH3G, CCT6A, SERPINB4, NACA, SERBP1, FGFBP1, HSPA9, NAA20, RPS12, NDUFA6, GSPT1, CLDN1, TXNRD1, TUBA1A, LENG8, KRT80, ATP5PD, UBE2S, CYP26A1, CS, KLF4, EIF3J, YWHAQ, LUC7L, EIF3C, GNB1, RPL32, ACO2, RPL7A, TOM1L1, SF3B4, ARCN1, OTUB1, SYPL1, ADAM15, CHP2, CGN, SMDT1, MPC2, EMP1, ZDHHC4, HNRNPF, AHCY, ARLN, PNN, MACROH2A1, DPY30, RNF167, SLC25A3, RUBCNL, RPLP0, RPL36A-HNRNPH2, DAPL1, DSC2, DCTN2, SNRPE, ZMAT2, SSU72, PRMT1, CRISP3, EIF4E, SNRPD1, LAMTOR5, CHD1L, MALL, LSM14A, CHMP1A, TUFM, ESRP1, LAD1, S100A2, COPG1, EPN1, CNOT1, ECHS1, STRAP, ALDOA, SHKBP1, LY6G6C, SPG7, EIF3G, BTG1, SAFB, EML4, MANF, ARPC1B, ME1, EPHA1, MRPL42, CCT3, SERPINB2, PPP2R1A, OTUB2, PEA15, HNRNPC, S100A14, CMPK1, RPL15, GJB2, EFNA1, SLC71A1, GNB2, MRFAP1, COL3A1, PPIA, MRPL37, SDC1, PSAP, HSPA1A, IGSF3, PMVK, LAMP1, EIF3A, NMRAL1, COX5A, JUN, RPS19, HSP90AB1, MRPL3, DEDD, GSTA1, MFSD6, NFE2L2, OXA1L, SLC25A39, MRPL11, GSTM3, TAX1BP3, ATG4D, CARHSP1, DUOXA2, CDC42, NDUFB7, SORT1, RAD21, H3-5, VDAC2, RNF220, TMBIM4, ENY2, TAGLN2, UQCRH, CLDN4, ATP6V0C, IFITM3, PCBP2, PPP4C, EMC10, RPL12, RNASE4, RPL13A, SRSF9, APH1A, NFKBIZ, TAF15, UBE2B, SLURP1, CAPNS1, FMO5, MAP2K2, UBE2E3, TBCB, PRELID1, CNN3, RPL35, SH3D19, DPM1, MT-ND2, TMT1A, SPARC, HSPB1, ZNF185, TMSB4X, PTP4A2, KIF1C, MT-ND4, EIF5A, IARS2, MT-CO2, ANXA2, SYNGR2, MT1E, KLF5, CAPZA1, PGD, RAB5A, EEF2, MAPRE1, GNAS, SERTAD3, NDUFS2, UBE2I, SARNP, ABHD17A, ITM2B, MIER1, TMCO1, RAB14, A2ML1, PSMA6, RPL39, SERPINB5, UCHL3, EIF1AX, DNM2, EIF2S3, MVP, MGST2, PPP3R1, RPL5, TOM1, EEF1B2, ARSB, PHB2, UQCRFS1, CLTC, DSG3, CTSA, MRPS17, HS3ST6, NQO1, FDFT1, STAT3, DLST, ACTG1, SFT2D2, MCRIP2, UBE2Q1, DNAJC8, MRPS5, DECR1, CNPY2, COPS4, TUBB2B, COPE, LMAN2, UBAC1, ASRGL1, ELP5, MT-ND6, ZRANB2, CCT8, SEPTIN7, MMADHC, CKB, TRAM1, BCAS2, SLC25A11, CYCS, CLPTM1, GAL3ST2, TXN, ARF6, UBALD2, NUTF2, MAPK13, TOB2, MRPL55, CBR3, NDUFB3, MCEE, ACLY, GSTM4, ECHDC1, GABARAP, NUDT4, MINDY1, SFN, COA3, CHCHD7, POLR2G, STOML2, REXO2, NECTIN4, RPL4, NAPA, TMEM160, ADH5, GSK3A, TUBB4B, MRPL28, GID8, ACOT11, EGLN3, RPL14, ACADM, FAU, ANP32B, HSD17B13, SQSTM1, PLEK2, SCP2, SF3A3, RAP1B, HSD17B8, HNRNPDL, AKR1C4, ATP5MF, ITGB4, RPS23, SULT2B1, RRBP1, DDX39B, UBE2D3, MRPS35, NDUFS8, BZW2, PLCD1, ESRP2, U2AF1, MT-CYB, PPL, LRRFIP1, COX11, TARS2, CFDP1, DAZAP1, UPP1, ROMO1, CLCA2, CUL4A, HNRNPA2B1, RPS21, RAB1A, NPEPPS, PICALM, PCCB, GUK1, SRRM1, RAB1B, SLC38A2, HMGA1, IGLL1, MAN2B1, SLC9A3, NDUFAF3, COX7B, GORASP2, CLSTN1, EGLN1, NONO, ATP6V0A1, FUBP1, GPC1, ANXA7, ACTB, NDUFB9, RPL29, CKS1B, RNPS1, CD99, CSDE1, ERH, GLRX5, GPX3, RHOC, RPN1, SRSF6, KRT14, HMG20B, GSN, MRPS22, TAGLN, ATP1B3, POLR2J, PSMA7, EWSR1, MDH1, PMPCA, CNP, KRT6B, ECSIT, SLC29A1, SRRM2, JAK1, BAIAP2, TLE5, NIPSNAP1, NAP1L4, PRSS27, RBP4, POLDIP2, IL1R2, HOXC6, NAA50, PSMB3, SPTAN1, AMZ2, MTCH2, TRA2B, UBE2M, CA1, PPP2CB, DCN, ALAD, AURKAIP1, DDRGK1, YWHAE, NDUFA9, LIX1, OSBPL9, RPL3, SDHD, GSR, MRPL52, IER3, MRPS33, SAMM50, PDK3, MORF4L2, ATP1A1, SQOR, MRPS34, PNRC2, THRA, RER1, CHMP4B, RPS10, SLIRP, EFHD2, CYP2B6, VPS29, RPL23, MMUT, UBE2L3, ARF1, KRCC1, TMSB10, IVL, PFDN5, GADD45A, ACP3, CALML5, SLC1A5, DAP3, ERMP1, IDH1, PERP, RABAC1, FOSL2, NCOR1, SRSF11, NDUFB8, ARF4, KRT75, COX8A, STXBP3, SH3BGRL3, ACAA1, EHF, EMP2, RPS27A, LGALSL, SNN, TMEM50A, SEC61G, MAFB, PDHB, CYB5R3, FTH1, PYGL, COX7A2, STAT6, CUEDC1, GABARAPL2, DRAP1, PAF1, PEX19, PDIA6, LIMA1, VDAC1, TALDO1, OSTF1, SLC14A1, ILF2, ABHD12, TXNIP, PKP3, S100A10, RPL36, RPL10A, UBL5, SNRPG, RAP1A, PABPC1, FAF1, TPRG1L, EIF3E, SDHC, SBDS, STAU1, SMG5, S100A12, LPCAT3, DTX2, SNRPD2, OCIAD1, GNG12, BHLHE40, TUBA1C, DDX17, GSTK1, RPS27, HMGN1, NSMCE1, IMMT, CANX, HMOX2, RPL7, TRIM28, UQCRC2, IL36RN, HSPA8, ATP6V1B1, H3-3A, LAMP2, ARHGDIB, KRT8, MAP2K1, EEF1G, HADHA, NDRG1, SPCS2, MRPS18A, PSMG1, PDCD6, IL36A, DEK, RPL9, PLXNB2, PSMA3, AUP1, TMPRSS11D, MT-CO1, UQCR11, NAP1L1, NDUFV1, HNRNPL, SCAMP3, POLR3GL, PPIH, ATP5MC3, PRKAR1A, RPS18, BCAM, COPZ1, SGK1, PAX9, A2M, SNRNP70, ALDH1A1, SHC1, SERPINB13, CAPZB, TMEM70, MIF, HSPA5, MICALL1, HDGF, KRTCAP2, EIF6, TMED2, TSPO, MAT2A, SNX5, GRPEL1, PTBP1, WDR55, CRYAB, NAPRT, AK2, CMBL, CYP51A1, EIF3I, CD44, MFGE8, ABCD3, CCND2, MAL2, CCDC80, PDCD5, RPF1, PAM16, TMED9, AGPAT2, SYNCRIP, H2AZ1, DNAJA1, RPS6, TMEM147, TMEM45B, WIPI2, PARK7, NDUFS7, SRRT, AKAP1, CA12, RBBP4, FLII, RPL27A, PEDS1, IDI1, BZW1, PUF60, HSPE1, AHCYL2, PAPSS2, SSR1, SLC35D2, EEF1D, SRSF1, LIMK2, KPNA2, FAM162A, EBP, RBBP7, CFB, GPI, MED8, PCCA, ACOT2, RPS29, SRSF2, GET3, DSC3, NPTN, HMGCS2, S100A8, RPL21, EPAS1, TUBA4A, MRPL45, ATP5MC1, LYPD3, PTPA, KDELR1, ADRM1, CST3, PSMD2, DDOST, EDF1, STAP2, VPS25, TGM1, CYTH2, S100A11, GRN, LYZ, COX5B, USF2, PCYOX1, TNFRSF1A, ENSA, MGST3, CAPRIN1, HNRNPH1, TKT, PRCC, NECTIN2, ATP5MG, MT-ATP8, LMO4, QSOX1, ACO1, EIF3K, ATP5MK, NSFL1C, PRSS53, SPAG7, TUBA1B, ZNF750, CD47, ST13, LGALS9, ALG14, SAR1B, ANXA1, RABGGTB, MKNK2, LSM6, PSME1, PSMD4, HNRNPAB, COX6A1, TWF1, MDH2, UBA52, ARGLU1, MYADM, RPS28, ZNF385A, AMFR, HNRNPR, SEC61A1, PIGY, S100A16, TP63, BNIPL, TSFM, ALPL, SEC61B, BUD31, ETHE1, FKBP11, CISD1, ATP5F1E, HNRNPA1, OARD1, PLIN3, NDUFB2, CERS2, LAPTM4A, SLC6A8, BUD23, ERO1A, BPNT1, MT-ATP6, SNRPB, MTX1, NIPAL2, RNPEPL1, MAP2K3, HMGCL, DDR1, RPL8, RPS7, RPS4Y1, SURF1, RBM8A, P4HB, CD9, PNKD, MPRIP, SMARCA5, ARPC2, TMBIM1, IRF6, SHMT1, PPP1R13L, MAP7D1, TOMM7, CTSB, FXYD3, CLINT1, GSTM1, IGFBP5, MMP2, ZFP36L1, ATP6AP1, MTHFD1, IFNGR2, FPGS, MRPL24, CD81, SRSF3, COX6C, EZR, DYNLL1, GIPC1, CHMP2A, SERINC2, ETF1, METTL9, CCT4, CCT2, STK38L, OGDH, SEC62, ATP6V1F, WSB1, RPL36A, COX7A2L, AIMP1, PPA1, TOB1, TIMP3, RHOA, RAB25, HCFC1R1, FKBP1A, RPS9, SLC26A3, SF3A1, SERPINH1, UFC1, CCT7, SOD2, HSP90AA1, DBNL, HOMER2, PABPC4, PSMD3, EIF4A1, CNN2, ATP5F1A, SDF2, PIM3, SSR4, PSMB5, KXD1, CNBP, MT-ND3, MCL1, RAB13, ATP6V1A, PKM, ZYX, RPL37A, EVPL, PEBP1, USP7, ATP5MC2, TMED10, TRPC4AP, SHMT2, EML2, DNASE2, DDX5, HNRNPA3, PSMB4, SLC25A5, PFDN2, MICOS13, BCKDHA, LUC7L3, MPST, TCEA1, GLMP, RPS14, CIAO2A, TCF25, PPP1CB, UBE2D2, AQP5, MTCH1, SOX2, UBXN1, COPA, H1-0, ARL6IP1, DAZAP2, CINP, YWHAH, PPP1R7, AKT1, MAP1LC3A, MLF2, PRDX2, DNAJC7, DERL2, LYPD5, NME4, PITX1, RACK1, CLTB, CTSL, AP2S1, TGM3, CBR4, NUCLEOLIN, SLC35B1, TMBIM6, SERPINB10, TAF10, SRSF7, GJA1, AHCYL1, ATP5F1C, SDHA, UBE2N, MBD2, TMED5, PSMB1, NDUFA12, SF1, AIFM1, ADSL, PRR13, SDCBP2, IL36G, NDUFB11, PSMG4, RAB10, RPL18A, SPCS1, DLD, RPS4X, CLTA, EIF3L, YWHAG, PCBP1, PGLYRP3, NDUFS3, LEPROT, ARRDC4, LAMTOR1, TSPAN31, STK24, MRPL12, NUCB1, RAB5C, FAM234A, RRAGA, SPRR3, ANAPC11, HECTD3, DNASE1L3, IDH3B, IER2, NDUFA8, RARG, SIRT6, HINT1, IVD, CUTA, KRT19, CDK4, RPL18, USP22, RAB8A, OAZ1, EIF5, ST6GALNAC2, CREG1, EIF3D, NT5C, HSP90B1, CDC34, TMEM97, PAIP2, RPLP2, CTDNEP1, NPM1, CWC25, ABCC3, MATK, MRPS10, KRT12, DHRS7, SLC39A1, U2AF2, ARHGDIA, TRIM29, ATP5F1D, RPL23A, ACADVL, ESD, GNS, RPL37, CHD4, BCL2L13, MYL6, TJP3, WBP2, HSD17B4, HMSD, PAFAH1B1, PIP, STK16, UQCRB, H1-10, GOT2, CLIC3, GLO1, NRAS, RPS3, MYH9, CCDC47, SELENBP1, IL1RN, GNAI3, CALR, PFN1, YIPF3, EIF3M, ZFP36, LGALS4, SFPQ, MGAT4B, NDUFA3, UBC, TPM3, GAPDH, RPL31, ERCC1, PFDN1, EIF4G1, RPLP1, ATP5PO, SYNGR1, PAPOLA, UBQLN1, MRPS2, TMEM14C, HMGB1, MT-CO3, PRPF38B, STIP1, CTNNB1, SUCLG2, ACP6, PSENEN, ATP5ME, PPP1R14B, SLC61A1, MT-ND4L, CPT2, PHGDH, ATP6V0E1, SNX3, PNP, SULT1A1, FABP4, DSP, SARAF, COX17, UQCR10, EIF1, MRPS26, DHRS11, RPL27, ARHGAP23, TBCA, TMEM248, WDR83OS, SPTBN1, VTI1B, UBTF, G3BP1, WAC, RPL24, GSTP1, RGS5, PPDPF, APRT, AP3D1, PPARD, CDKN1A, SAT1, SH3BP1, FOS, KARS1, EBNA1BP2, DARS1, RPL11, RPL19, RAB24, CCNI, PFDN6, PA2G4, ABHD14B, HSD17B10, PGM1, RNF10, SLC25A1, UQCRC1, SH3GL1, GPSM2, ESRRA, GCLM, IK, FAABTP, DNAJA2, TUBB6, KRT17, NDUFV2, RAD23B, PGK1, KRT78, RWDD1, LAMTOR2, HSBP1, CD164, POLR2I, SLC16A1, XBP1, CLIC1, TPMT, ARPC3, STXBP2, RPS24, RPS3A, NOP56, BRD2, HNRNPU, PLIN2, TUBG1, NHERF1, RBX1, RSL1D1, CHMP5, RNF11, LRP1, IMPDH1, ENDOU, FKBP8, NTAN1, FUS, AHSA1, PALMD, AQP3, CTTN, SDF4, FAHD1, GMDS, NDUFA13, ETFA, COX14, SLC9A2, ORMDL2, PSMA5, SF3B6, PSMD7, JUNB, DHRS4, ACADSB, SRSF5, ZNF207, MYL12B, DYNLL2, OCIAD2, ACAA2, SDHB, MAP1LC3B, DYNC1I2, ATP6V0B, TMED7, TMPRSS11A, FBLN1, EIF4G2, RPL7L1, MAGOH, PRELID3B, PSME3, CSTB, M6PR, PRPF8, TST, SPINK5, CYSTM1, KTN1, RBMX, RBM4, TXNDC5, OVOL1, ABHD17C, NDUFC2, YBX1, CYB5A, ENTPD5, RPS27L, CDC42SE1, TIMM13, SRP14, ACAT1, PSMB7, CYP2C18, RPS17, HNRNPD, RPS15A, RPS8, PDCD6IP, SNRPD3, ERBB3, BTF3, CSNK2B, SREBF2, CTSK, TUBB3, PSMC2, EIF3H, KDELR2, CSNK1D, HNRNPUL1, ARPC1A, NDUFA1, MED29, SKP1, ACTR3, PTMA, PIN4, CXCL14, CALCOCO2, HDAC1, TPI1, NDUFA2, ATPAF1, RHBDL2, LGALS1, PIN1, NDUFA10, RPS26, POLR2F, RPS20, KRT15, TM9SF2, ERGIC3, COQ2, EIF2S2, PDLIM2, CRIP1, RPS16, TOMM6, ELOVL1, NDUFAB1, LDHA, TOMM40, PLP2, ABHD11, MSMO1, THRAP3, S100A4, HAX1, TPM1, RPL10, NOP53, ECH1, TSKU, UBAP2L, TMEM79, BLOC1S1, PECR, H2AJ, METRNL, GSTM2, FKBP2, CTNNA1, ARPC5L, SUOX, MRPL27, APLP2, TRIM25, DUOX2, COX6B1, PRKCSH, FBRS, RPL26, CAP1, CMC2, ANXA4, RPL13, PTMS, ATF4, UGDH, ITGB1, MGST1, TUBB, FUCA1, PDAP1, VKORC1, SCAMP2, RPL35A, CAST, H2AZ2, ATP5PB, PTPRF, MAOA, RPSA, ACSF2, FDPS, RALY, KRT5, DDB1, SCPEP1, PPIB, POLR1D, ANKRD39, ECM1, CES1, CSNK1A1, DGCR2, ATP5F1B, CDC37, CHP1, RPL17, COPS6, MINK1, EIF4A2, RPS5, NDUFB10, SUMO2, CD151, MT-ND5, UGT1A1, TCP1, YWHAB, NDFIP1, ANG, HMGB2, TTC22, PIGL, C1QBP, CYB5B, SOD1, YPEL3, RPS11, EFCAB14, ACTR2, DYNLT3, RPS13, RAN, NEDD8, GGA1, MPC1, LBH, HIGD2A, RBM39, ATP5PF, EIF4B, UBB, PDHA1, CDA, SUCLG1, CNFN, LYPD2, TMEM125, HDLBP, MT-ND1, DBI, DHRS1, CRYZ, FABP5, NASP, UBE2V2, EMC6, NDUFB4, ARL1, NET1, PSMB2, PKP1, UTP14A, VASP, TXNL1, TMEM40, RTN4, PIGC, RAC1, SNU13, TMEM256, DHCR24, NBR1, RBP2, IST1, ALAS1, ATP6V1G1, CC2D1B, COX7C, GPS2, CTDSP2, MRPS23, PRDX6, MYO1C, SUPT5H, LGALS3, DSTN, NT5E, S100A9, MPZL2, KIF5B, ETFDH, RPL30, DNAJB1, BECN1, AHNAK, MEGF9, RAB7A, CAT, SET, PTGES3, CYC1, VPS35, VMP1, POLR2L, NDUFB6, TXNDC17, FH, ATP6V0D1, DGKA, RPS15, TTLL12, B2M, MYL9, CDK9, SSR2, CIAO2B, PTGR1, IMPA2, UQCRQ, ADH6, RPN2, MGP, HINT2, ATP6V1E1, SACK1C, OS9, COX4I1, CD74, COQ9, PI3, STUB1, FADS6, POMP, SPTSSB, B4GALT2, TMA7, PHB1, VCP, ERP44, SIRT2, NDUFA7, PLVAP, LDHB, ATP6AP2, CLUH, EEF1A1, BNIP3, GSTA2, HADHB, SDR16C5, DYNLRB1, NIBAN2, PSMB6
Column: 41598_2018_37397_MOESM10_ESM.xlsx-AUTOREGRESSIVE_D0_VS_D1-Gene_Name
Caption: Dataset S4-(3)

Paper: PMC6345883 (part 8 of 17)
